Paper: PMC4874505
Gene lists read by software from the paper's tables and supplementary files (Rummagene). Names were converted to human gene symbols, whatever the organism studied; row order is not kept.

Column: v1.xml-Table_1-Factor
Genes (10): TNFSF10, IDO1, IL6R, VIP, MIF, FLT1, SERPINF1, CRP, FLT4, THBS1
